Paper: PMC11759519
Gene lists read by software from the paper's tables and supplementary files (Rummagene). Names were converted to human gene symbols, whatever the organism studied; row order is not kept.

Column: KAUP_21_2395797.nxml-Table_1-Product_name
Genes (13): ATG7, CDKN1A, CDKN2A, CTSB, CTSD, CTSZ, DNMBP, GAPDH, IL1B, LAMP1, PLCG1, SQSTM1, TP53
